Paper: PMC12299701
Gene lists read by software from the paper's tables and supplementary files (Rummagene). Names were converted to human gene symbols, whatever the organism studied; row order is not kept.

Column: microorganisms-13-01487.nxml-Table_5-Sample
Genes (11): RPS20, RPS19, RPS27, RPS17, RPS18, RPS24, RPS26, RPS25, RPS28, RPS23, RPS21
